Paper: PMC11959399
Gene lists read by software from the paper's tables and supplementary files (Rummagene). Names were converted to human gene symbols, whatever the organism studied; row order is not kept.

Column: bb-2024-11246.nxml-Table_1-Biomarker
Genes (21): HLA-DPA1, CD19, CCR7, CD79A, VSIG4, CD8A, IRF5, CD1C, HLA-DPB1, MS4A4A, NRP1, ITGAX, PTGS2, CEACAM8, ITGAM, HLA-DQB1, HLA-DRA, CD163, CD8B, NOS2, CD4
